Paper: PMC13691866
Gene lists read by software from the paper's tables and supplementary files (Rummagene). Names were converted to human gene symbols, whatever the organism studied; row order is not kept.

Column: v1.xml--Name
Genes (8): CD27 CD28 CD4 CD69 CD8A ENTPD1 LAG3 TNFRSF4

Column: jitc-14-10-s008.xlsx-Sheet1-Supplemental_Table_7_DEGs_between_4610_TIL_via_REP_or_ontarget_REP_for_FBXO33_specific_clonotype
Genes (1502): AAGAB AARS1 ABCE1 ABCF1 ABCF2 ABCF3 ABHD5 ABT1 ACACA ACADM ACADVL ACAT1 ACAT2 ACBD6 ACD ACER3 ACOT13 ACOT7 ACSL1 ACSL3 ACSL5 ACTB ACTG1 ACTL6A ACTN4 ACTR3 ADAM19 ADAM9 ADGRE1 ADISSP ADK ADRM1 AFDN AFG2A AGK AHCY AHSA1 AIFM2 AIM2 AIMP2 AKAP8 AKT1 ALDH18A1 ALDH3A2 ALG1 ALG3 ALG5 ALMS1 ALYREF AMD1 ANAPC1 ANK3 ANKFY1 ANKLE2 ANKRD33B ANO10 ANO6 ANP32A ANXA2 ANXA5 ANXA6 ANXA7 AOAH AP1AR AP1M1 AP3D1 AP3S2 APBA3 APBB2 APEX1 APOL4 APOL6 APOO APPBP2 APRT ARHGAP10 ARHGAP31 ARHGDIA ARHGEF12 ARHGEF28 ARID5A ARL14EPL ARL2 ARL4A ARLN ARMC1 ARPC1B ARPC5 ARSB ASB2 ASCC2 ASF1B ASMTL ATAD2 ATAD5 ATE1 ATG7 ATIC ATOX1 ATP1B3 ATP2A2 ATP5F1B ATP5MC1 ATP6V0A2 ATP6V0D1 ATP6V0E2 ATXN2L ATXN7L1 AUP1 AZIN1 B3GALT6 B3GAT3 B3GLCT BABAM1 BACC1 BAG2 BAG6 BANF1 BARD1 BATF3 BAZ1B BCAP29 BCAT1 BCAT2 BCCIP BCL3 BIRC3 BLM BLTP2 BLVRA BMAL2 BMP2K BMS1 BOLA3 BOP1 BPGM BRCA1 BRCA2 BRCC3 BRD2 BRD9 BRIP1 BRIX1 BST2 BTBD6 BZW2 C1QBP C1orf174 C20orf204 C4orf46 C9orf40 CALR CAMK1D CAMTA1 CAPN2 CASP8AP2 CAVIN3 CBR1 CBX5 CBX6 CCDC138 CCDC167 CCDC28B CCDC50 CCDC6 CCDC71L CCDC88A CCDC88B CCL5 CCNA1 CCNE2 CCNQ CCNY CCP110 CCT2 CCT3 CCT4 CCT5 CCT6A CCT7 CD27 CD300A CD320 CD37 CD3D CD3E CD3G CD4 CD44 CD52 CD7 CD70 CD80 CD82 CD8A CD8B CD96 CD99 CDC45 CDC6 CDCA4 CDCA7 CDCA7L CDK2 CDK2AP1 CDK4 CDK5 CDKAL1 CDT1 CDYL2 CEBPG CENPH CENPK CENPM CENPP CENPS CENPT CENPU CENPV CENPW CENPX CEP15 CEP19 CEP78 CEP83 CERS6 CFI CFL1 CGAS CHAF1A CHAF1B CHEK1 CHMP6 CHORDC1 CIITA CIP2A CISD2 CISD3 CKAP2L CLECL1 CLSPN CLTA CMAS CMSS1 CMTM6 CNOT7 CNOT9 CNP COA3 COASY COL19A1 COMMD1 COMMD2 COMMD4 COMT COPG1 COPRS COPS3 COPZ2 CORO1B CORO1C COX20 CPLANE1 CPOX CPPED1 CPSF1 CPSF4 CREG1 CRELD2 CRISPLD1 CRTAP CS CSF1 CSF2 CSRP1 CST3 CST7 CSTF3 CTNNAL1 CTNNB1 CTPS1 CXCR3 CYB5A CYB5B CYBRD1 CYC1 CYCS CYFIP1 CYP20A1 DAP DAP3 DAZAP1 DBNL DCAF1 DCAF12 DCAF13 DCTN2 DCTN6 DCTPP1 DCUN1D5 DDHD1 DDIT4 DDX11 DDX21 DDX39A DDX52 DDX54 DDX55 DDX56 DDX60 DEK DENND2D DERA DHCR24 DHFR DHX9 DIAPH2 DICER1 DKC1 DLD DMD DMRT2 DNA2 DNAJA1 DNAJA3 DNAJB11 DNAJC10 DNAJC11 DNAJC15 DNAJC2 DNAJC3 DNAJC9 DNM2 DNMT1 DNPEP DONSON DPH6 DPM1 DPM2 DPP3 DPP9 DPY19L4 DSN1 DTD1 DTL DTYMK DUSP5 DUSP6 DUT DYNC2I2 E2F1 E2F4 E2F7 EAF2 EBI3 EBNA1BP2 ECI1 ECSIT EEF1E1 EEFSEC EFHC1 EFHD2 EFL1 EFTUD2 EHD4 EIF2AK2 EIF2B3 EIF2B5 EIF2S1 EIF3A EIF3B EIF4A1 EIF4A3 EIF4E2 EIF4G1 EIF5A EIF6 ELAVL1 ELL2 ELP6 EMC8 ENOPH1 ENOSF1 ENOX2 EOMES EPB41L2 EPSTI1 ERC1 ERCC8 ERGIC2 ERH ERI3 ERO1A ESRRA ESYT1 ETFA ETS2 ETV7 EVC EVI2B EVI5 EVL EWSR1 EXOC6 EXOSC10 EXOSC2 EXOSC5 EXOSC6 EXOSC7 EXOSC9 EXT1 EXTL2 EZH2 FABP5 FADS1 FAF1 FAH FAM111B FAM174C FAM50A FANCL FARS2 FARSA FARSB FASN FASTK FASTKD4 FBXL6 FBXO4 FBXO45 FCER2 FDX1 FEN1 FGGY FH FILIP1L FKBP2 FKBP3 FKBP4 FKBP5 FLAD1 FLII FLNA FLOT1 FLOT2 FN1 FN3KRP FOXK2 FOXRED1 FTSJ3 FUS FXN FXYD2 FYB1 G3BP1 G6PC3 G6PD GADD45GIP1 GALNT2 GALNT4 GAR1 GART GBE1 GBP1 GBP4 GCA GCH1 GCN1 GCSH GDE1 GET3 GFUS GGCT GGH GIMAP1 GIMAP4 GIMAP7 GINS1 GINS2 GINS4 GLOD4 GLRX3 GMDS GMEB1 GMFG GMNN GMPPB GNA15 GNAI3 GNB4 GNL2 GNL3 GNLY GNPDA2 GOLM1 GOLPH3 GOT2 GPAT4 GPATCH4 GPI GPR137 GPR180 GPS1 GPS2 GRAMD1B GRHPR GRINA GRWD1 GTF2F2 GTF3C6 GTPBP4 GUCD1 GXYLT1 GZMA GZMB GZMM HADH HAPLN3 HARS1 HAT1 HAUS6 HCST HDGF HDGFL3 HEATR1 HELLS HERC5 HERC6 HERPUD1 HGS HIBADH HIGD1A HIGD2A HIRIP3 HIVEP3 HLA-E HM13 HMSD HNRNPA0 HNRNPA2B1 HNRNPAB HNRNPF HNRNPM HNRNPUL1 HOPX HPF1 HPRT1 HRAS HSD17B10 HSD17B4 HSP90AA1 HSP90AB1 HSP90B1 HSPA1A HSPA5 HSPA8 HSPBP1 HSPD1 HSPE1 HSPH1 HTATIP2 HYAL3 HYOU1 IARS1 ICAM1 ICAM3 ICMT ID2 IDH1 IER3IP1 IER5 IFI27 IFI30 IFI35 IFI44 IFI44L IFI6 IFIH1 IFIT5 IFRD2 IFT57 IGFBP3 IKZF4 IL13 IL15 IL15RA IL2RA IL2RB IL3RA IL5 ILF2 ILF3 IMPDH2 INIP INO80 INO80E INTS11 INTS14 INTS4 IPO11 IPO5 IRAK1 IRF5 IRF7 IRF9 ISCU ISG15 ISOC1 ISOC2 ITGAE ITGB1BP1 ITGB7 ITM2A ITM2B ITPA ITPRIPL1 ITPRIPL2 JMJD8 KCNA3 KCNQ5 KCTD17 KDSR KEAP1 KIAA0408 KIAA2013 KIF1C KIF21A KIF21B KIF3B KLC1 KLF10 KLHL23 KLRK1 KNOP1 KNTC1 KPNA3 KPNB1 L3MBTL2 LACC1 LACTB LACTB2 LAGE3 LAP3 LAPTM5 LARP1B LARP4 LARS1 LFNG LGALS3 LGALS3BP LHFPL6 LIG1 LIMK1 LIN52 LIN7A LIPA LMF2 LMNA LMNB1 LMNB2 LONP1 LPXN LRP8 LRPPRC LRR1 LRRC45 LRRC59 LRRCC1 LRRFIP1 LRRN3 LSG1 LSM4 LTA LTB LTV1 LY6E LYAR LYPLA1 LYPLA2 LYPLAL1 LYRM4 MACIR MACROH2A2 MAGI1 MAGOHB MAK16 MAML2 MANF MAP1LC3A MAP4 MAP4K2 MAPRE1 MAST2 MAT2A MCM10 MCM2 MCM3 MCM4 MCM5 MCM6 MCM7 MCM8 MCMBP MCRS1 MCU MCUR1 MDH1 MDN1 MED27 MED31 MEF2C MESD MFSD12 MGA MGARP MGAT2 MGST3 MICOS13 MIIP MIS18A MIX23 MLEC MLKL MMS22L MOV10 MPHOSPH10 MPHOSPH6 MREG MRM2 MRPL11 MRPL12 MRPL13 MRPL14 MRPL15 MRPL16 MRPL17 MRPL19 MRPL2 MRPL20 MRPL24 MRPL27 MRPL3 MRPL32 MRPL38 MRPL39 MRPL4 MRPL41 MRPL46 MRPL47 MRPS12 MRPS2 MRPS26 MRPS28 MRPS33 MRPS34 MRPS35 MRTFB MRTO4 MSH2 MSH6 MT1E MT1X MT2A MTA2 MTAP MTCH2 MTCL3 MTFMT MTHFD1 MTHFD1L MTIF2 MTMR12 MTMR14 MVP MX1 MX2 MXI1 MYB MYBL2 MYC MYDGF MYH9 MYO19 MYO1C MYO6 MZB1 NAA15 NAA20 NABP2 NAGK NAMPT NANS NASP NAT10 NBN NCAPG2 NCAPH2 NCLN NCOA5 NCS1 NDUFA6 NDUFA8 NDUFA9 NDUFAB1 NDUFAF2 NDUFAF3 NDUFB1 NDUFB6 NDUFS8 NELFB NELFE NET1 NETO2 NFATC2IP NFE2L3 NFKB2 NFKBIA NFKBIB NFKBIE NHP2 NIFK NIPA2 NIPSNAP3A NIT2 NKG7 NLRC5 NME1 NME2 NMI NOC2L NOC3L NOC4L NOL11 NOL9 NOLC1 NOM1 NOP14 NOP16 NOP2 NOP56 NOP58 NPDC1 NPM1 NQO1 NR2C2AP NRAS NSD2 NSUN2 NSUN5 NTAN1 NTRK2 NUCLEOLIN NUDC NUDCD1 NUDT6 NUP155 NUP160 NUP188 NUP210 NUP35 NUP62 NUP85 NUP93 NUTF2 NXT1 OAS1 OAS2 OAS3 OASL ODAPH ODF2 OGFR OIP5 ORC1 ORC3 ORC6 ORMDL2 OSGEP P4HB PAFAH1B3 PAICS PAK1IP1 PALB2 PALM2AKAP2 PANK2 PAPSS1 PAQR4 PARD6A PARP1 PARP12 PARP9 PARVB PAXIP1 PBDC1 PCGF6 PCK2 PCLAF PCMT1 PCNA PCNT PCYT2 PDCD11 PDCD2 PDCD5 PDE4DIP PDIA3 PDIA4 PDIA6 PDLIM7 PDSS1 PDXP PEA15 PELP1 PES1 PEX5L PFDN5 PFDN6 PFN1 PGAP1 PGD PGP PGRMC1 PHACTR1 PHB1 PHF19 PHGDH PHKA1 PHLDA1 PHLDA2 PHTF1 PI4K2B PI4KA PIGX PIK3CB PIK3R4 PIP5K1B PITPNB PKM PKMYT1 PKNOX1 PLAA PLEC PLEKHA1 PLEKHA5 PLEKHJ1 PLOD1 PLP2 PLSCR1 PM20D2 PMAIP1 PMM2 PMVK PNISR PNKP PNO1 PNP PNPLA6 PNPT1 PNRC1 POGZ POLA1 POLA2 POLD1 POLD2 POLD3 POLDIP2 POLE POLE2 POLE4 POLR1A POLR1F POLR2A POLR2I POLR2L POLR3K POM121C POMP PON2 POP5 POP7 PPAN PPARG PPDPF PPIB PPID PPIF PPIL1 PPM1G PPP1R14B PPP6R1 PRADC1 PRDM8 PRDX1 PRDX2 PRDX4 PRELID1 PRELID2 PRIM1 PRIM2 PRKDC PRMT2IP PRMT5 PRORP PRPF19 PRPF31 PRPF4 PRXL2C PSAT1 PSMA3 PSMA4 PSMA5 PSMA6 PSMA7 PSMB6 PSMB7 PSMC1 PSMC3 PSMC3IP PSMC4 PSMC5 PSMD2 PSMD6 PSME2 PSMG1 PSMG4 PTDSS1 PTOV1 PTPN23 PTPN9 PTPRC PUDP PUF60 PUM3 PUS7 PWP1 PXMP2 PYGB QDPR QKI QTRT1 R3HDM1 RAB29 RAB5IF RABEP2 RABGGTA RAD18 RAD23A RAD50 RAD51 RAE1 RAN RANBP1 RANGAP1 RARS1 RAVER1 RBBP7 RBBP8 RBFA RBL1 RBM10 RBM12 RBM17 RBM19 RBM3 RBMS3 RCBTB1 RCC2 RCE1 RCN1 REC8 RECQL RELB REXO2 RFC2 RFC3 RFC4 RFC5 RFX5 RGL1 RGS18 RHOT2 RIC8A RIF1 RIGI RIOK1 RIOX2 RMI1 RMI2 RNASEH2A RNASEH2B RNASEH2C RNF168 RNF207 RNF31 RNH1 RNPS1 RPA2 RPA3 RPIA RPL22L1 RPN1 RPN2 RPP25 RPP25L RPP30 RPS17 RRAS2 RRM1 RRP15 RRP7A RSAD1 RSAD2 RSU1 RTL8A RTN4 RTTN RUNX2 RUSC1 RUSF1 RUVBL1 RXFP1 RYR2 SAC3D1 SACS SAMD3 SAMD9L SAMSN1 SANBR SAP30BP SART1 SAV1 SCAF1 SCAI SCAP SCCPDH SCFD2 SCO2 SDC4 SDF2L1 SDHAF3 SEC11C SEC13 SEC23B SEH1L SEPTIN11 SEPTIN6 SERTAD2 SESN3 SESTD1 SF3A3 SF3B3 SFMBT1 SFMBT2 SFPQ SFXN3 SGTA SH2D2A SHARPIN SHLD2 SHMT1 SHMT2 SHQ1 SIGMAR1 SIK3 SIMC1 SIN3A SIN3B SIPA1L1 SIRT7 SIVA1 SIX1 SKAP1 SLBP SLC10A3 SLC16A3 SLC1A4 SLC1A5 SLC25A24 SLC25A32 SLC25A39 SLC25A4 SLC26A4 SLC27A3 SLC29A1 SLC2A3 SLC35A4 SLC35B1 SLC35B4 SLC35F2 SLC35F3 SLC35H1 SLC37A4 SLC39A3 SLC3A2 SLC41A2 SLC43A3 SLC4A2 SLC66A2 SLC71A2 SLC7A1 SLC8A1 SLC9A7 SLC9D1 SLCO2B1 SLFN11 SLIRP SMAD7 SMARCC1 SMARCD1 SMARCD2 SMC1A SMC2 SMC3 SMIM12 SMIM15 SMPD4 SMS SNAPC2 SND1 SNRNP25 SNRNP40 SNRPB SNRPC SNRPD1 SNRPE SNRPG SNTB1 SNX10 SNX8 SOCS1 SOCS2 SORD SP100 SP2 SPATS2 SPATS2L SPECC1L SPEN SPG21 SPINT2 SPIRE1 SPN SPOUT1 SPTLC2 SPTSSA SQSTM1 SRCAP SRFBP1 SRGAP2 SRGAP2C SRM SRPK1 SRPRB SRRT SRSF2 SRSF3 SRSF5 SRSF7 SSRP1 STARD7 STAT1 STIP1 STK3 STOML2 STRIP2 SUCLG1 SUPT16H SUV39H2 SVIP SYCE1 SYF2 SYNCRIP SYNE3 SYNGR2 SYPL1 SYTL3 SYVN1 TALDO1 TAP1 TAP2 TARBP1 TARDBP TARS1 TBC1D10B TCF19 TCF4 TCP1 TCTN3 TENM3 TES TEX30 TFAM TFDP1 TFG TGS1 THAP12 THAP7 THOC1 THOC3 THOC6 THOP1 TIAM2 TIMELESS TIMM10 TIMM13 TIMM23 TIMP1 TIPIN TJP2 TK1 TLNRD1 TMCO4 TMED2 TMEM106C TMEM109 TMEM147 TMEM14A TMEM170A TMEM178B TMEM200A TMEM209 TMEM218 TMEM222 TMEM237 TMEM50B TMEM97 TMLHE TMPO TMTC1 TMX2 TNFRSF1B TNFRSF8 TNFSF10 TNIP1 TNIP2 TOMM22 TOMM40 TOMM5 TOMM7 TOMM70 TOP6BL TOPBP1 TOR3A TP53 TPM4 TPP2 TPRA1 TRA2B TRABD TRAF2 TRAK1 TRAK2 TRAP1 TRIM16 TRIM25 TRIM28 TRIM44 TRIP10 TRPV2 TSC22D3 TSEN15 TSFM TSHZ2 TSLIG3B TSN TSPAN17 TSPAN2 TSPAN3 TSR1 TSR3 TTC27 TTC7A TUBA1B TUBB4B TUBB6 TUBG1 TUBGCP5 TUFM TWF2 TXN TXNDC15 TXNDC17 TXNDC5 TXNDC9 TXNIP TYK2 TYMP TYMS U2AF2 UBA1 UBAC1 UBAP2 UBD UBE2A UBE2D1 UBE2G2 UBE2I UBE2L6 UBE2N UBE2T UBE2Z UBE3C UBE3D UBLCP1 UBP1 UBR4 UBR7 UBTF UBXN2A UFD1 UHRF1 UMPS UNC119 UNG UQCC2 UQCRB UQCRC1 UROD UROS USP1 USP12 USP14 USP18 USP36 USP37 USP46 UTP11 UTP14A UTP18 UTP20 UTP4 UTP6 UXS1 VASP VCAM1 VCL VCP VOPP1 VPS29 VPS35L VRK1 VRK2 VTI1A WARS1 WASHC1 WDFY2 WDHD1 WDR1 WDR12 WDR18 WDR3 WDR36 WDR43 WDR46 WDR5 WDR55 WDR76 WDR77 WDR83 WEE1 WHAMM WRN WWC3 WWOX XAF1 XCL1 XPOT XRCC6 XRN2 YBX3 YDJC YEATS4 YIF1A YPEL3 YRDC YTHDF2 YWHAB YWHAH ZBTB32 ZC3H12A ZC3H18 ZC3H4 ZDHHC12 ZDHHC16 ZFYVE21 ZMIZ2 ZMYND19 ZNF292 ZNF326 ZNF367 ZNF438 ZNF518A ZNF593 ZNF598 ZNFX1 ZNG1B ZPR1 ZSCAN2 ZSWIM9 ZWILCH ZWINT ZXDC
